Paper: PMC11725793
Gene lists read by software from the paper's tables and supplementary files (Rummagene). Names were converted to human gene symbols, whatever the organism studied; row order is not kept.

Column: pnas.2417252121.sd01.xlsx-unique_WT_mito-Inflammation-HGNC_symbol
Genes (21): FADS3, CMTM4, OAS1, MT-ND1, IL1B, NME4, COX7A1, PRR5L, TNF, PC, CD8B, SDHAF1, BCL2L11, GSK3B, MX1, NOS2, STING1, HIF1A, CXCL10, ICOS, CX3CR1

Column: pnas.2417252121.sd01.xlsx-unique_NZB_mito-Inflammation-HGNC_symbol
Genes (70): COXFA4, FH, MRPS22, FADS1, TIMM50, ADA, NDUFC2, COX5A, COX7A2, MRPL45, HLA-DRB5, NDUFB8, NDUFS8, MRPL28, HLA-DRB1, PDSS1, NDUFS6, RELB, BCL2, PEX5, NDUFAB1, AIM2, SDHD, PAICS, BIRC3, MRPL34, NDUFC1, NDUFV3, MRPL16, ATF2, NDUFB9, ARIH1, CD1D, NDUFB2, ATP5PB, NDUFA9, NDUFB6, NDUFV2, ATP5PF, NDUFAF2, MRPS21, MRPL12, IKBKE, ATP5MF, HSPA5, NDUFA8, MRPL40, PYCARD, NDUFA11, UQCC2, SHMT2, NDUFB7, COX6C, POLG2, UQCR10, RICTOR, ETFB, NFE2L2, DCK, CHCHD6, HK2, MRPS11, BAK1, CD74, ATP5MC3, UQCR11, MCUB, ITK, NDUFA12, COX17

Column: pnas.2417252121.sd01.xlsx-WT_mito-Inflammation-HGNC_symbol; pnas.2417252121.sd01.xlsx-NZB_mito-Inflammation-HGNC_symbol
Genes (627): GSTZ1, COX10, MRPS9, UQCR11, MRPL49, IRF3, TSC1, PET117, MT-ND6, DERL1, BID, CGAS, IDH1, ATP5MC2, MFN1, MRPL23, EDEM2, SHMT1, HADHB, ADAR, CASP8, SOCS1, OGDH, ATP5F1D, NDUFB1, TTI1, MRPL16, MRPS22, SCO1, TK1, PARP12, TSC2, BIRC2, SDHAF2, CHCHD3, FASLG, ICOS, VDAC3, NOS3, PEX6, MRPL35, SLC25A25, MRPL44, GRB10, DHODH, GSTM1, EIF2AK4, FKBP8, APAF1, NDUFB7, ERO1A, TNFAIP6, MRPS34, FMC1, MRPS18C, BCL2L11, EIF4EBP1, CAT, TNFRSF10B, CCR7, SLC25A24, MRPS6, IKBKE, IDH2, RIPK3, CXCL10, NDUFA8, ABCC1, DDIT3, TMEM186, TNFRSF9, TALDO1, FLT1, NDUFA11, COX19, RHOT2, GPX4, UQCC2, SLC25A12, NDUFAF2, PRX, CXCR4, OMA1, COXFA4, EDN1, IFIT2, XIAP, PEX13, NDUFS3, CS, OPA1, MICU2, ADSL, IFIT3, IL2RB, NDUFB10, RPTOR, TMEM17, NDUFAF5, GBA1, MMP14, ETFDH, VIM, FUNDC1, DDIT4, TOMM70, TIMM10, NDUFA10, COX8A, EDEM3, BCS1L, NDUFA7, TMEM126B, HYOU1, BIK, RRM2, BAK1, PRKAG1, NLRP3, DCK, MRPS21, NEK7, CASP3, CLPP, GTPBP3, OAS1, PPAT, ENG, DERL3, HSPA5, RICTOR, COA6, TIMM8B, GSR, CIITA, NDUFS2, TAP2, PRR5L, NDUFV2, UMPS, MICOS10, ATP5PF, ASNS, PLAUR, NDUFB9, ATP5MG, CCR5, ACAA2, LDHB, TAP1, FH, HLA-DRB1, MTOR, TF, SLC6A9, MDH1, STAT2, UQCC1, RELB, PARP14, MDH2, SLC25A1, MRPS14, OAS3, NDUFA1, PARP10, ETFB, CD80, MRPL10, HLA-DRB5, CMTM4, VHL, TIMM9, CD4, ATG12, NDUFAF1, NDUFS5, MTR, PRR5, PYCARD, LRPPRC, COX7C, MRPS17, RIPK1, SLC22A5, CD2, MCU, MTHFD1, MICU1, PEX2, TFB1M, ALDOA, TSPO, PHYH, AKT2, TXN, IFITM1, CD247, TIMM8A, CD74, PAM16, NRF1, ID2, COX14, NDUFA2, MAVS, UQCRC1, LONP1, MGME1, DNAJC3, TMEM70, DNAJB11, CPT1A, NDUFB5, ANGPT1, COX7A1, MRPL2, CAD, SLC16A3, TIMM10B, MRPL28, IDH3A, MICOS13, PEX5, CYCS, CD1D, CHCHD6, MRPL11, FYN, BNIP3, SURF1, FOS, BAX, CANX, IL10, UQCC3, COX20, FADS1, SLC25A3, COX6C, SPG7, LRRK2, IL15RA, ALDH3A1, CX3CR1, GSTP1, MRPL1, SLC25A5, BIRC3, NDUFA12, BCL2, EIF2AK2, TRADD, ATF3, TK2, PARP11, ADM, ATPAF2, NFE2L2, TERT, TOMM40L, MX1, NDUFV3, NDUFAF4, MCUR1, SOD2, TICAM1, NDUFA5, PGK1, TTC19, EIF2S1, DECR1, PGD, PPP1R15A, EIF2B2, MUL1, ZEB2, COX5B, MRPS18B, SMCHD1, RPS6KB1, CMPK2, MCUB, CMC1, IMMT, ITK, ATG3, GAPDH, ZAP70, PMAIP1, MRPL30, IFITM3, IL2RA, NDUFS7, HK2, SLC22A2, TFAM, MRPL55, GSDMD, GABARAP, ATP5PB, COX6B2, CD38, FOXRED1, MRPS31, ATG5, AKT3, CHCHD2, TOMM40, PEX12, TNFSF9, STRADA, GSK3B, KGD4, PDK1, ACACA, IFIH1, PNKD, SUCLA2, SDHAF1, RIGI, TOMM7, ATP5F1C, TFB2M, ATP5PD, IFI35, ECSIT, GART, PDCD1, NDUFB4, AIFM2, NDUFA9, COX6B1, MTHFR, ATF2, NFKB1, SIRT3, TNFRSF1B, ETFA, TRIM25, POLG2, CYC1, MRPS11, COX6A1, MRPL40, TACO1, MRPL47, CASP9, MAPK1, DNAJB9, GRPEL2, ACADVL, ATP5ME, UQCRC2, LYRM7, NDUFC2, ATP5F1A, SOD1, GPI, XAF1, UQCRQ, MT-ND2, RHEB, EIF2AK3, NDUFB2, NDUFAF7, STARD7, MRPL9, TIMM23, ACOX1, DDX60, FEN1, ATG16L1, TIMM44, PEX10, PARP9, GCN1, RNF213, HSPE1, GNPAT, UQCRB, MLST8, MTHFD2, PEX1, TYMS, ISG15, MRPL36, ATF5, NDUFV1, DNAJA3, ZBP1, COA3, NDUFB11, GSTO1, IL10RA, IL1B, ACADM, PAM, TNFRSF1A, HSP90B1, MT-ND1, CX3CL1, ATF6, CARD11, MRPS5, PDIA4, PKM, AMBRA1, FADS3, PDIA3, NFKBIA, MTO1, PARL, NDUFC1, PET100, DELE1, DMAC2L, RPE, MPV17, NDUFA3, MRPS30, BCL2L2, DMAC1, TOMM6, ARIH1, MRPL34, CAB39, CALR, XBP1, PDSS2, MT-CYB, HADHA, MRPL45, TBK1, GRAP2, PAICS, UQCR10, NDUFAF6, STK11, BBC3, MRPS24, PEX7, TIMM50, CSF1R, NDUFS8, SDHB, GCLC, PFKL, TNF, NDUFA13, COX5A, CD86, PRPS1, TXN2, PLVAP, PRKAB1, FECH, OGG1, CHCHD4, MTFMT, ATP5F1B, NDUFB6, LCK, MLKL, AIM2, PFAS, AIFM1, ZC3HAV1, ANGPTL4, PFKM, BCL2L1, CD8B, MRPL50, LGALS3BP, STAT1, SMIM20, GRPEL1, COX18, ACADS, PMPCB, RELA, MRPL41, FAS, TIMM13, MRPL19, SCO2, NDUFAB1, ERAL1, NDUFS6, JUN, TCF3, SLC25A28, GLRX, G6PD, NDUFB3, ARG1, CTSC, NDUFA6, HIF1A, MRPS26, COX17, PDSS1, ADA, SCAF1, OAS2, EDEM1, RPIA, ABCD1, TOMM20, ATP5PO, KEAP1, EIF2AK1, TOMM22, UQCRH, PRC1, PINK1, TNFSF10, PC, MRPL43, ATP5MC3, ASL, PSAT1, ACO2, ATIC, MCL1, TIMMDC1, IRF7, UQCRFS1, COX16, NDUFB8, NDUFAF3, SCAF11, TKT, GDF15, IRF9, ATG10, ENO1, ATP5MF, CD8A, ADARB1, MAPKAP1, NDUFS4, ACO1, SEL1L, STING1, SHMT2, GCLM, SDHD, NFKB2, HADH, MRPS2, BAD, RCHY1, GADD45A, BECN1, ZNFX1, NR4A1, FADS2, COX7A2, MRPS7, CD3E, SUCLG1, ACAD9, MFN2, ZEB1, L1CAM, RRM1, IL1R1, HERC6, PDHA1, PEX3, CXCR6, CXCR3, ATF1, AKT1, SLC25A4, NDUFS1, MRPS10, AGPS, SDHC, HSD17B4, ATPAF1, PEX14, PEX26, IL18, TRIM37, SDHAF4, PDHB, MT-ND5, RHOT1, CKMT1A, MRPL4, NOS2, VDAC2, ISG20, LETM1, PMPCA, ATG7, APRT, LGALS1, PPIF, OPTN, COX11, DMAC2, ATF4, SESN2, IL12RB2, HMOX1, MRPS33, TIMM22, MRPS16, SDHA, ATP5F1E, MMP9, ATP5IF1, MRPL12, NQO1, GPX1, FOXO3, NME4, CPT2, ATPSCKMT, CASP7, DERL2, CD7, GPX3, IL21R

Column: pnas.2417252121.sd01.xlsx-WT_Antioxidant-HGNC_symbol; pnas.2417252121.sd01.xlsx-NZB_Antioxidant-HGNC_symbol
Genes (36): MPO, SOD2, TXN, PRDX4, PRDX3, TXNDC11, TXNL1, TXNRD2, TXNDC12, TXNL4B, GLRX3, TXNL4A, MSRA, GLRX, GPX1, GLRX5, TXNDC9, TXNRD1, CCS, PDIA6, SOD1, SRXN1, TXNDC5, MT1G, GPX3, TXNIP, GSR, GPX4, TXNDC17, TXNRD3, CAT, TXN2, PRDX2, PRDX6, PRDX5, GPX7
